Paper: PMC5278211
Source: Rummagene, which extracts columns of genes from supplementary tables. Genes are given as human symbols even where the study used another organism, and not in the table's order.

Column: BMRI2017-7183516.nxml--Gene_symbol
Caption: significantly upregulated and downregulated genes with roles in the skeletal system are shown in **Table 2**  Selected genes with roles in the skeletal system significantly up- or downregulated by rhPEDFFold change mean (95% CI)SAA1NOS2MMP13SOD2TLR2MMP1MMP3PPARGADAMTS1NFKB1IL6SOX9SOX5ACANCOL9A1NKX3-2FGFR3S100A1PRG4LECT1COL11A1COL11A2FRZBCOMPCOL9A2COL9A3CHADCOL2A1
Genes (60): CD74, NOS2, COL9A3, CFH, IL34, CHAD, GDF10, G0S2, MT1G, PLK2, CXCL2, SLC30A2, ELF3, LIF, C3, NFKBIA, VNN2, COMP, LCN2, CST2, COL9A2, TLR2, MT1F, SAA1, LAMB3, RELB, MT1H, IL32, PI3, SOD2, LBP, SLC14A1, NOD2, SLC7A2, HSD11B1, TNFAIP2, MMP1, IRAK2, CYTL1, OGN, MT1E, TNFAIP8, WTAP, ACTC1, MMP13, MSC, RARRES1, BIRC3, TNFAIP3, ADAMTSL2, CCL2, CX3CL1, COL2A1, IL4I1, CXCL5, LTF, PTX3, VCAM1, CHI3L2, CSF1

Column: BMRI2017-7183516.nxml--gene_symbol
Genes (28): COL11A1, FGFR3, COL9A2, NOS2, PRG4, FRZB, MMP3, S100A1, CHAD, COL9A1, MMP13, PPARG, COL2A1, COL9A3, COMP, CNMD, NFKB1, ACAN, TLR2, SOX9, SOD2, NKX3-2, IL6, COL11A2, SAA1, SOX5, MMP1, ADAMTS1
